Source: Rummagene, which extracts columns of genes from supplementary tables. Genes are given as human symbols even where the study used another organism, and not in the table's order.

Genes (369): OPTN NPC1 GDNF PPARG HSPB1 HLA-DRA ORC6 ENO3 CEP290 RYR2 EGFR CYP2J2 TNFRSF1A CBLB HTR2A CTNNB1 MYH7 CLN3 TBC1D5 F2 HIP1R CRHR1 CYBA PDE8B SCN5A GSTM1 VEGFA SP110 KCNH2 ABCA4 APOE ANG MMP9 NOTCH1 CYP27A1 SMN1 TTR RPE65 LYN NOS2 NLRP3 DRD4 ATP2A1 NFE2L2 SAG CFH ERBB2 KCNK3 PHOX2B LDLR HMGCR MTOR PLP1 SCAMP5 ELOVL4 ELAVL4 JAG1 NDUFV2 CYBB TNF IRF5 EGR2 REN ABCC9 OPRM1 TLR4 IL1B OCRL SFRP4 MFN2 SNCA CP DSP CTIF SAR1B TNR PARK7 FTL CHN1 MT-CO2 CALCA PHYH ANK2 IL10 LIPA RYR1 IGF1 MPO HTRA2 SERPINE1 TRPM4 GIGYF2 IL17A ACTA2 SLC6A4 TH CACNA1C ENPP1 NAGA CXCL8 CCL2 SLC2A1 DNM2 CHAT COQ2 RPL10 VHL NCF1 BSCL2 IRS1 MPZ UCHL1 MME AR COPA BMPR2 PKHD1 DNAJC6 RFC1 ATP1A1 MT-CYB MAPT SFTPA2 GCH1 SPTLC1 MT-ND4 MMACHC TARDBP ITPR3 PHKB CYP2E1 SEMA5A GPHN TBK1 F9 MT-ND6 CCKAR HBB GLA CHCHD2 SLC19A3 GBE1 CFTR SLC39A8 FARSB CBS AKT1 PINK1 JUP TERT SOD1 S100B PRKAG2 SLCO3A1 ATP2C1 CD4 HLA-DRB5 CCR5 TLR5 MT-ATP6 IRAK4 HTR2C FOXD3 SLC6A3 IL2 DBT PTPA EIF4G1 GBA1 POGLUT1 CSF1R MCCC1 AUP1 ABCA1 TBP DDC ATP7A GRAP2 DRD2 DYRK1A SLC11A2 ICAM1 PRKN SERPINA1 IL1RN ERBB4 LRSAM1 CLCN1 APOB HNRNPA2B1 SLC26A4 PPM1K CASP3 XIAP SMPD1 ACHE PLA2G6 TGFB1 NPC2 FOCAD PROM1 TOR1A ADH1A GATA4 GATA3 IL37 IL10RB CDK5 GSK3B GRIN3A ATP1A3 PYGM MC1R RHD ATM TF BRAF APOA2 LRRK2 DNAJC13 ABCB1 ACE MT-ND2 DHX16 IL1A HSD17B13 SLC2A9 PEX6 CYP2D6 YARS1 STIM1 HEXA BDNF LPL CACNA1A PDCD1 PYGL SNCB BCL2 CX3CR1 NOS3 ATG16L1 IL6 STK39 EDN3 SREBF1 MECP2 SCN2A NOTCH2NLC SERPINA3 PDE11A MT-ND1 TCAP COL4A1 PLEKHG5 ZAP70 SCN9A APP TNNI3K TNK2 TP53 CCKBR GRIN2B NAGLU ADAM17 HLA-DRB1 GALC ESR1 IRGM GAA KCNQ1 GM2A LMNA GSTM5 NDUFS4 GDAP1 GUCY2D SLC18A2 HLA-B ALB CTLA4 GNE COL5A1 FAS USP24 ATP7B HEXB MUC1 HOXD10 PIK3CA VDR GSTP1 POLG MAP4K4 IL4 GSTO2 ATP2A2 ALDH2 STAT3 NDP PSAP KIF1B PMP2 ADH1C CCL5 TRIM2 CRB1 MT-CO1 RET IDUA CLU PON1 MAOB TWNK PSEN2 MTHFR GSTO1 MT-ND3 INS CD36 NCF2 NOD2 GLE1 COMT CRB2 FUS NEK1 RDH12 RPS27A LINGO1 NEFL MT-ND5 SOD2 TAF1 GANAB IFNG PLAU PRNP ABCB4 LPA GLUD2 ITCH CD2AP HGF HMOX2 ABCG8 HTT FLNC GRN APOA1 CTSD TLR2 GATA2 SACS NTRK1 CAV3 APC MYH9 BCHE PON2 NKX2-5 ELP1 HLA-DQA1 IDS TG GSTT1 COL1A1 HMOX1 TPP1
Column: Table2.xlsx-Sheet1-SV2C

Genes (555): CYBA TPP1 ATP13A2 SLC2A13 HFE MYH6 HLA-B HMGCR CNGB3 CRB2 PRKN RHD ESR1 CACNA1A CLU ZNF646 TNNI3K DHTKD1 UNC13A BEST1 GRIN2B GPM6B CBS ABCA1 RPL10 CFTR HTRA2 KCNK3 SLC2A9 HLA-DQB1 STIM1 SURF1 GALC ICAM1 NUDT1 USP24 PLAU AR TNFRSF11B IL1RN HBB BRAF NPC2 HARS1 RAB7A HGF ANK2 RFC1 TF NOS2 PSEN1 SLC11A2 DNAJB11 CSF1R HSPA9 PNPLA2 MYH9 TIMP1 SNCB F2 ZNF687 DYRK1A SLURP1 TLR5 GANAB IL10 PRKAG2 CRP CTLA4 CD36 ITCH RPE65 SLC17A5 MT-CO1 MT-ND1 SLC25A16 PSAP HLA-DPB1 LMNA EIF4G1 THAP1 SFRP4 IDUA IL37 CADM3 HSPB1 PRDM16 GPNMB COL4A1 PPM1K KANK1 NGLY1 SREBF1 BCHE GNE RPL36A-HNRNPH2 LAMP3 CHN2 DNAJB6 CD4 KCNQ1 MT-ND3 MME SERPINE1 PTPA MECP2 LOXL3 VCL PKD2 KCNH2 RYR2 GDF6 IL2 ATM GRAP2 INS PTPRD TAF1 ERBB2 CHAT SMPD1 SPG11 SERPINA1 MTOR DRD4 ENO3 REN HMOX2 SCAMP5 TMEM175 TGFB1 TNNT2 PMP2 GRN APBB1 SLC25A48 IDS F9 NOD2 MAOB MCCC1 AARS1 NAGA ECM1 VPS13C IRF5 IFNG ENPP1 TWNK TSC22D2 CCL2 DBT FBRSL1 PLEKHM1 SLC2A1 MUC1 PRNP MT-CYB GUCY2D CLCN1 BCKDHB HTR2C TERT CDH23 ABCC9 TSC2 LPL SCN5A TIMP2 CRB1 CCDC62 PRKCSH ACMSD PARK7 HTT CTIF AGL MPZ SNCA ATG16L1 TLR2 IRS1 NCF2 POGLUT1 LPA DNAJC6 SLC18A2 MPO ECE1 PHYH PLA2G6 PON1 MMP9 TTR GYS2 FLNC GALNT17 FGD4 COL1A1 RET CP HLA-DQA1 PROM1 NAGLU EPM2A IL6 PIK3CA JAG1 SP110 NDRG1 APC NF1 DCTN1 CYP2E1 DHX16 GRIN3A RDH12 TRIM2 SLC26A4 GDNF ENG XRCC1 MT-ND5 IRAK4 NLRP3 PYGL NR4A2 SEC63 GSTT1 NOS3 PLPPR1 SOD2 ANG MYBPC3 SMAD1 ITPR3 PPARG GSTO2 FOXO1 HOXD10 COPA CRHR1 MPV17 BACE1 ZFAT MARS1 DNAAF3 ARPC1B TARDBP MT-CO2 SETX SNCAIP SAG GCH1 PON2 GBA1 MAP4K4 ABCB4 GATA3 TTN DGCR8 ATP2A1 TPTE2 SPG7 G6PC1 DNAJC13 BSCL2 BTBD9 RNF41 S100B AUP1 SMAD4 HS1BP3 HLA-DRB1 ATP7A TNF PTPN22 SLC6A4 TNNI3 NEFH GPHN HMOX1 GFAP EDN3 TNNT1 TBC1D5 CCR5 PANK2 RYR1 GM2A NCF1 CASP3 GSTM5 ABCG8 CFH FOXD3 C9orf72 HNRNPA2B1 DZIP1L APOB NPC1 KIF1B CYBB ATP7B NHLRC1 GATA2 CYP2D6 UCHL1 HLA-C SOD1 LRSAM1 PHKB APOA2 VPS35 USP40 EGR2 MTHFR MT-ND2 NDP NEK1 CHMP2B CACNA1C LRP5 PLEKHG5 SORL1 MC1R MORC2 ADAM17 USP32 CBLB SLC6A3 FTL PODXL LAMP2 CCKAR GLUD2 SEC61A1 CLN3 IL17A GATA4 GAA NEFL FMR1 YARS1 KRT20 TREM2 CYP27A1 SPTLC1 CHN1 SYT11 ADH1A IGF1 ORC6 PEX6 OCRL SMAD6 OPRM1 COMT DYNC1H1 PKHD1 TBP TNFRSF1A LIPA AKT1 FAS CALCA GBE1 CHCHD2 INAVA MT-ND4 MT-ND6 SCN9A ELOVL4 PHOX2B DDC ACTA2 MT-ATP6 IL10RB CTSD GSTO1 HNRNPA1 SKOR1 EGFR IL4 PLN XIAP SQSTM1 ATXN3 HSPB8 PFKM APOA1 MAPT SEMA5A PDE8B ATP2C1 IL23R SERPINA3 RAB39B RHCE TRPM4 HLA-DRA ABCA7 CYP2J2 USH2A GYS1 CTNNB1 APOE CD2AP FUS MED25 TH NDUFS4 VEGFA PACRG JPH1 ATXN2 ELAVL4 ACE GLE1 CDCP2 TMEM59 SFTPA2 ELP1 CCL18 GIGYF2 GSK3B SLC19A3 ACHE POLG STAT3 TOR1A ABCB1 PTEN HEXA PITX3 MFN2 BDNF MYH7 FBN1 ALDH2 FIG4 LINGO1 GARS1 TNR CCKBR ADH1C FGF20 IL21R GLA RPS27A DNM1L PYGM ERBB4 SLCO3A1 BNIP1 JUP MYO5B COL5A1 STK39 LMX1B ATP1A3 MBL2 NOTCH1 ACTC1 CXCL8 IL18 LYN NTRK1 ATP1A1 PGAM2 ZFYVE26 NKX2-5 FBXO7 SLC17A6 OPTN CAV3 SRGAP3 ZAP70 SCN2A NFE2L2 ALB TBX5 GSTM1 GYG1 PSEN2 PINK1 VDR SMN1 CDK5 GDAP1 HEXB PRPH2 IL1A COQ2 SH3TC2 DSP CEP290 FOCAD TP53 PPARGC1A TLR4 GSTP1 HTR2A VHL GNB4 GDA SYNJ1 VCP CHCHD10 SAR1B BCKDHA HLA-DRB5 DOCK5 MMACHC HIP1R CCL5 DRD2 GJB1 GPD1L HSD17B13 REXO2 CX3CR1 SACS IRGM KIF5A LDLR TBK1 ATXN8 PLP1 DOCK3 SOX10 BMPR2 TNK2 SLC39A8 KANSL1 DNM2 NDUFV2 DDOST FARSB MEIS1 APP BCL2 TCAP NOTCH2NLC ATP2A2 PDE11A HTRA1 ABCA4 PDCD1 AKAP9 VPS52 IL1B RNF213 POLGARF TG
Column: Table4.xlsx-Sheet2-LRRK2

Paper: PMC12011821
